Gene lists read by software from the paper's tables and supplementary files (Rummagene). Names were converted to human gene symbols, whatever the organism studied; row order is not kept.

Genes (17): ATG16L2, DNAJC18, XRCC6, GHRL, ATG10, XRCC1, APEH, TNKS, CCHCR1, APC, TNFRSF1A, STING1, CCND1, EDN1, ZNF24, NBN, HLA-DQB1
Column: main.nxml--Gene
Caption: genes were associated with RT-induced inflammatory pain and acute reactions including mucositis or dermatitis. (**Table 1**)  Summary of the literature search of variants associated with RT-induced acute inflammatory painSTING1DNAJC18CCHCR1HLA-DQB1TNKSTNF-αXRCC1ATG16L2ATG10TNFRSF1AGHRLAPEHCCND1EDN1ZNF24GSK3βAPCNBNKU70GAS5

Paper: PMC10634655
